Paper: PMC13399316
Source: Rummagene, which extracts columns of genes from supplementary tables. Genes are given as human symbols even where the study used another organism, and not in the table's order.

Column: pone.0354097.s001.xls-PTMGs-symbol
Genes (790): AADAT, ABHD17A, ABHD17B, ABHD17C, ABL1, ABRAXAS2, ACAT1, ADH5, ADRM1, AFF4, AKT1, AKT2, AKT3, AKTIP, ALG1, ALG12, ALG2, ALG3, ALG5, ALG6, ALG8, ALG9, AMFR, ANAPC11, ANKIB1, AREL1, ARF1, ARF6, ARIH1, ARIH2, ARK2C, ATG12, ATG16L1, ATG3, ATG5, ATG7, ATXN3, ATXN3L, ATXN7L3, B3GNT2, B3GNT3, B3GNT4, B3GNT5, B3GNT6, B3GNT7, B3GNT8, B3GNT9, B4GALT1, B4GALT2, B4GALT3, B4GALT4, B4GALT5, B4GALT6, B4GALT7, BABAM1, BABAM2, BAP1, BARD1, BFAR, BIRC2, BIRC3, BIRC6, BIRC7, BMI1, BRAP, BRCA1, BRCC3, BRD3, BRD4, CAMK2A, CAMK2B, CAMK2D, CAMK2G, CARM1, CASP3, CBL, CBLB, CBLC, CBLL1, CBLL2, CBX4, CCNB1IP1, CDC34, CGRRF1, CHFR, CNOT4, COP1, COPS5, COPS6, CPT1A, CUL1, CUL2, CUL3, CUL4A, CUL4B, CUL5, CUL7, CUL9, CYLD, DCST1, DCUN1D1, DCUN1D2, DCUN1D3, DCUN1D4, DCUN1D5, DOT1L, DPAGT1, DPM1, DPM2, DPM3, DTX1, DTX2, DTX3, DTX3L, DTX4, DUSP1, DUSP2, DUSP3, DZIP3, E4F1, EGFR, EHMT1, EHMT2, EIF3F, EIF6, ELP3, ENY2, EP300, FANCL, FGR, G2E3, GABARAP, GABARAPL1, GABARAPL2, GALNT1, GALNT10, GALNT11, GALNT12, GALNT13, GALNT14, GALNT15, GALNT16, GALNT17, GALNT18, GALNT2, GALNT3, GALNT4, GALNT5, GALNT6, GALNT7, GALNT8, GALNT9, GAPDH, GOT2, GSTP1, GTF3C4, HACE1, HAT1, HDAC1, HDAC10, HDAC11, HDAC2, HDAC3, HDAC4, HDAC5, HDAC6, HDAC7, HDAC8, HDAC9, HECTD1, HECTD2, HECTD3, HECTD4, HECW1, HECW2, HERC1, HERC2, HERC3, HERC4, HERC5, HERC6, HIF1A, HLTF, HUWE1, IHO1, IKBKG, IRF2BP1, IRF2BP2, IRF2BPL, ITCH, JAK1, JAK2, JAK3, JOSD1, JOSD2, KAT14, KAT2A, KAT2B, KAT5, KAT6A, KAT6B, KAT7, KAT8, KCMF1, KDM1A, KDM1B, KDM2A, KDM2B, KDM3A, KDM3B, KDM4A, KDM4B, KDM4C, KDM4D, KDM5A, KDM5B, KDM5C, KDM5D, KDM6A, KDM6B, KDM7A, KMT2A, KMT2B, KMT2C, KMT2D, KYAT3, LNX1, LNX2, LONRF1, LONRF2, LONRF3, LRSAM1, LTN1, MAEA, MAP1LC3A, MAP1LC3B, MAP1LC3C, MAP2K1, MAP2K2, MAP3K1, MAP3K7, MAPK1, MAPK3, MDM2, MDM4, MECOM, MEX3A, MEX3B, MEX3C, MEX3D, MGAT1, MGAT2, MGAT3, MGAT5, MGRN1, MIB1, MIB2, MID1, MID2, MINDY1, MINDY2, MKRN1, MKRN2, MKRN3, MNAT1, MSL2, MUL1, MYC, MYCBP2, MYLIP, MYSM1, NAE1, NCOA3, NEDD4, NEDD4L, NEDD8, NEURL1, NEURL1B, NEURL3, NFX1, NFXL1, NHLRC1, NLRP3, NMT1, NMT2, NOSIP, NSD1, NSD2, NSD3, NSMCE1, OBI1, OSTC, OTUB1, OTUB2, OTUD1, OTUD3, OTUD4, OTUD5, OTUD6A, OTUD6B, OTUD7A, OTUD7B, OTULIN, PAG1, PBRM1, PCGF1, PCGF2, PCGF3, PCGF5, PCGF6, PDCD11, PDGFRB, PDIA3, PDZRN3, PDZRN4, PELI1, PELI2, PELI3, PEX10, PEX12, PEX2, PHF7, PHF8, PHRF1, PIAS1, PIAS2, PIAS3, PIAS4, PJA1, PJA2, PLAG1, PLAGL1, PML, PPIL2, PPP1CA, PPP1CB, PPP1CC, PPP2CA, PPP2CB, PPT1, PRDM9, PRKACA, PRKACB, PRKACG, PRKN, PRMT1, PRMT2, PRMT3, PRMT5, PRMT6, PRMT7, PRMT8, PRMT9, PRPF19, PSMD14, PTPN1, PTPN11, PTPRC, RAD18, RAG1, RANBP2, RAPSN, RBBP6, RBCK1, RBX1, RC3H1, RC3H2, RCHY1, RFFL, RFPL1, RFPL2, RFPL3, RFPL4A, RFPL4AL1, RFPL4B, RFWD3, RING1, RIPK1, RLF, RLIM, RMND5A, RMND5B, RNF10, RNF103, RNF11, RNF111, RNF112, RNF113A, RNF113B, RNF114, RNF115, RNF121, RNF122, RNF123, RNF125, RNF126, RNF128, RNF13, RNF130, RNF133, RNF135, RNF138, RNF139, RNF14, RNF141, RNF144A, RNF144B, RNF145, RNF146, RNF148, RNF149, RNF150, RNF151, RNF152, RNF157, RNF166, RNF167, RNF168, RNF169, RNF17, RNF170, RNF175, RNF180, RNF181, RNF182, RNF183, RNF185, RNF186, RNF187, RNF19A, RNF19B, RNF2, RNF20, RNF207, RNF208, RNF212, RNF212B, RNF213, RNF214, RNF215, RNF216, RNF217, RNF220, RNF222, RNF223, RNF224, RNF225, RNF24, RNF25, RNF26, RNF31, RNF32, RNF34, RNF38, RNF39, RNF4, RNF40, RNF41, RNF43, RNF44, RNF5, RNF6, RNF7, RNF8, RNFT1, RNFT2, RPS27A, RSPRY1, SAE1, SCAF11, SENP1, SENP2, SENP3, SENP5, SENP6, SENP7, SENP8, SETD1A, SETD1B, SETD2, SETDB1, SETDB2, SETMAR, SH3RF1, SH3RF2, SH3RF3, SHPRH, SIAH1, SIAH2, SIAH3, SIRT1, SIRT2, SIRT3, SIRT4, SIRT5, SIRT6, SIRT7, SMURF1, SMURF2, SMYD2, SMYD3, SMYD4, SMYD5, SPATA2, SRC, STAMBP, STAMBPL1, STT3A, STT3B, STUB1, SUV39H1, SUV39H2, SYVN1, TMEM129, TNFAIP3, TOPORS, TP53, TRAF2, TRAF3, TRAF4, TRAF5, TRAF6, TRAF7, TRAIP, TRIM10, TRIM11, TRIM13, TRIM15, TRIM17, TRIM2, TRIM21, TRIM22, TRIM23, TRIM24, TRIM25, TRIM26, TRIM27, TRIM28, TRIM3, TRIM31, TRIM32, TRIM33, TRIM34, TRIM35, TRIM36, TRIM37, TRIM38, TRIM39, TRIM4, TRIM40, TRIM41, TRIM42, TRIM43, TRIM43B, TRIM45, TRIM46, TRIM47, TRIM48, TRIM49, TRIM49B, TRIM49C, TRIM49D1, TRIM5, TRIM50, TRIM51, TRIM52, TRIM54, TRIM55, TRIM56, TRIM58, TRIM59, TRIM6, TRIM60, TRIM61, TRIM62, TRIM63, TRIM64, TRIM64B, TRIM64C, TRIM65, TRIM67, TRIM68, TRIM69, TRIM7, TRIM71, TRIM72, TRIM73, TRIM74, TRIM75, TRIM77, TRIM8, TRIM9, TRIML1, TRIML2, TRIP12, TTC3, TXN, TXNRD1, TYK2, UBA1, UBA2, UBA3, UBA5, UBA6, UBA7, UBC, UBE2A, UBE2B, UBE2C, UBE2D1, UBE2D2, UBE2D3, UBE2D4, UBE2E1, UBE2E2, UBE2E3, UBE2F, UBE2G1, UBE2G2, UBE2H, UBE2I, UBE2J1, UBE2J2, UBE2K, UBE2L3, UBE2L5, UBE2L6, UBE2M, UBE2N, UBE2NL, UBE2O, UBE2Q1, UBE2Q2, UBE2QL1, UBE2R2, UBE2S, UBE2T, UBE2U, UBE2V1, UBE2V2, UBE2W, UBE2Z, UBE3A, UBE3B, UBE3C, UBE3D, UBE4A, UBE4B, UBOX5, UBR1, UBR2, UBR3, UBR4, UBR5, UBR7, UCHL1, UCHL3, UCHL5, UFC1, UFL1, UFSP1, UFSP2, UHRF1, UHRF2, UNK, UNKL, USE1, USP1, USP10, USP11, USP12, USP13, USP14, USP15, USP16, USP17L1, USP17L10, USP17L11, USP17L12, USP17L13, USP17L15, USP17L17, USP17L18, USP17L19, USP17L2, USP17L20, USP17L21, USP17L22, USP17L24, USP17L25, USP17L26, USP17L27, USP17L28, USP17L29, USP17L3, USP17L30, USP17L4, USP17L5, USP17L8, USP18, USP19, USP2, USP20, USP21, USP22, USP24, USP25, USP26, USP27X, USP28, USP29, USP3, USP30, USP31, USP32, USP33, USP34, USP35, USP36, USP37, USP38, USP39, USP4, USP40, USP42, USP44, USP45, USP46, USP47, USP48, USP49, USP5, USP51, USP6, USP7, USP8, USP9X, USP9Y, VCPIP1, VPS11, VPS18, VPS41, VPS8, WDR20, WDR48, WDR59, WDSUB1, WWP1, WWP2, XIAP, YOD1, ZBTB12, ZC3H12A, ZDHHC1, ZDHHC11, ZDHHC12, ZDHHC13, ZDHHC14, ZDHHC15, ZDHHC16, ZDHHC17, ZDHHC18, ZDHHC19, ZDHHC2, ZDHHC20, ZDHHC21, ZDHHC22, ZDHHC23, ZDHHC3, ZDHHC4, ZDHHC5, ZDHHC6, ZDHHC7, ZDHHC8, ZDHHC9, ZFP91, ZFPL1, ZFTRAF1, ZNF280A, ZNF341, ZNF451, ZNF511, ZNF521, ZNF598, ZNRF1, ZNRF2, ZNRF3, ZNRF4, ZRANB1, ZXDC
